Paper: PMC13564403
Source: Rummagene, which extracts columns of genes from supplementary tables. Genes are given as human symbols even where the study used another organism, and not in the table's order.

Column: peerj-14-21673-s004.xlsx-2C-Block_Type
Genes (17): ACKR2 ARHGEF15 ATP5PF C5 C6 C7 CD80 CLIC1 F5 F7 GPANK1 HMX1 MAB21L3 MSH5 NDUFA2 SEMA4D TWF1

Column: peerj-14-21673-s004.xlsx-4A-Unnamed_2; peerj-14-21673-s004.xlsx-4B-Unnamed_2
Genes (6): GAPDH S1PR1 S1PR2 S1PR3 S1PR4 S1PR5
